Paper: PMC11863755
Gene lists read by software from the paper's tables and supplementary files (Rummagene). Names were converted to human gene symbols, whatever the organism studied; row order is not kept.

Column: sj-xlsx-2-alr-10.1177_25424823241289376.xlsx-Sheet_1_-_BumphunterResult_DMR-Unnamed_14
Genes (1283): MXRA8, PON1, ZNF544, KIFC3, MEOX1, OTUD1, ZBTB7C, TM4SF1, SOX17, ENOSF1, CPT1C, STK4, SLC12A1, FBRSL1, ZNF831, KCNG2, MUC2, PLSCR2, AOAH, MCC, CYP4F12, RPIA, GLIS3, CLEC3B, GLIPR2, IL6R, PRELP, GLI2, TMEM95, ZFP37, OPCML, SYCE3, B3GNT6, ETS2, KLHL42, DNAJB6, ALDH7A1, PCDH9, CEP85L, SPECC1, UVSSA, NFYC, NDUFAF1, AFAP1, MSRA, ZNF875, CNTN2, WRNIP1, FAM222A, PLPPR4, ABCB1, SLC1A4, LAMA1, OR2A14, ZNF423, COX4I2, DEFB104B, SP140, FOXD4, NUBP1, PIK3CD, TGFA, BBX, CD2AP, ANKRD24, ZNF880, ADARB2, ROR2, FBLN2, RAMP1, RXRG, LIFR, CACNG3, UBR7, ANKDD1B, OR2T11, GATA4, INAVA, TBX1, BID, SLC6A18, RBM26, PTPRT, DCAF6, DAG1, RGR, HPCAL1, KNDC1, ZNF77, PDXK, CPLX2, TENM2, CACNA1C, LAT2, TMEM132D, GSTT4, TARS1, STRIP2, ADAMTSL1, CSMD1, LARGE1, IRX6, MAPK10, GATM, MYLK4, ADAMTS7, MAST4, ALLC, APBA1, RAB31, SEPTIN9, IQSEC3, OR51A2, CHST1, C2, PPDPFL, ZNF12, PCGF3, SLFN12L, MBTPS1, CRACR2A, ESYT2, ADAM33, MYO1G, SGCD, ACOT11, FBXW7, CREB5, LIN9, PLD5, SH2D4A, NEMF, DLC1, ARHGAP24, TBC1D28, EIPR1, RNF126, LRRC47, MYCBPAP, ZBTB26, YBX2, THNSL2, INPP5A, MMP20, LAMC3, ASRGL1, DROSHA, XKR6, CALCOCO2, ZNF468, LYNX1, TNS1, PPP1R13L, SYNC, RASA3, OLIG2, IBA57, DIP2C, OLFM1, RADIL, NCAM2, CCZ1, GAB1, DLG5, CDK18, HECW1, PRKACB, RAB3IL1, KCNIP4, ZFAND2A, GPR26, RND1, C1orf115, TLK2, ABLIM3, ZNF696, MORF4L1, CACNA1B, USP10, IRX5, ARHGAP5, ZNF664-RFLNA, GMDS, SLC25A24, NOS2, CCDC80, BICD1, DDR1, HLX, SPINT3, SMYD3, UNKL, PRTN3, ASIC1, C12orf76, TUBB8, JMJD1C, FZD7, MTA1, MAGI1, GCLC, NUP160, METTL9, RFPL2, LCE3E, IRAG2, NETO1, ATP9B, THSD4, CRTAC1, PRDM7, NSUN3, VAMP2, CUEDC1, TJP2, CHN2, KLF5, ANKRD18B, TGFBR3, ZNF248, MUCL3, HLA-DMB, PRAMEF5, KIRREL3, RCC1, DPP10, OSBPL8, KIF17, PAK4, OVCH2, CDK6, HOXD10, NBPF8, RANBP9, MN1, ANGPT1, SALL3, FCGBP, ERC1, ACP6, GNAL, MIER2, RIOK2, NRXN1, TOP1MT, NPAS2, FOXO3, ADAMTSL3, ROBO1, COL6A1, ZNF329, CFAP61, PCDH15, KCNK16, ZNF728, NTMT2, DISP1, PLEK2, RARB, SLC15A1, ADAM7, RNASET2, USP35, LILRA4, SPOP, LMF2, GALNT9, OR1J4, FGFR2, LTBP1, ECT2L, CARMIL1, ENOX1, WWOX, CCDC185, SSBP4, ALDH1A2, GABBR1, TAFA2, VDR, PROZ, ZDHHC14, SCART1, RASAL1, SRD5A2, GARRE1, ZSCAN22, ZNF534, MAP2K1, MAFB, ZNF521, RAB37, FAM174B, STAU2, PRB2, XXYLT1, MORN1, RYR3, KIF24, DTX2, KCNA5, GABRA4, RPS6KB1, DENND1A, AP3M1, CAMTA1, ARHGEF10, CEP41, PIEZO1, SERPINB9, RHOD, KLHL29, SKOR2, CBLB, ZNF714, TNPO1, ULBP3, SH3RF2, SPMIP2, YPEL1, APBA2, BANP, UCMA, GABRB3, P3H2, LIMA1, RBFOX1, PDLIM3, MLLT1, METTL24, BCAN, CYSTM1, CCDC102A, SLC16A3, CDH22, PFKP, MAGI2, PTPRN2, ABCG2, ADAMTS12, CTSB, FUCA1, KLHL40, NICOL1, PRX, IDE, CDH23, ECHDC3, ELK3, TMEM108, AGPAT4, VRK2, PAX3, ZNF7, MTHFR, TMEM167B, FGD4, SLCO3A1, DUSP3, GADL1, ISX, BAHCC1, PLD1, DNPH1, PAX5, MOG, TBC1D19, C2CD2L, AHRR, TCF7L2, PHTF2, ELL, SORCS2, TRIM27, PRSS3, GNE, FOXN3, TDRD5, UBASH3B, TUSC1, CHI3L1, B3GAT1, ATP8B3, BRSK2, ADAMTS14, ZDHHC5, TRRAP, SFRP2, KIAA1614, BMP8A, PBX1, CYP7B1, MYH10, TRMT11, KRT82, LRRC72, PARP12, PAK5, STPG2, LPCAT1, PRDM16, SLC22A10, SLC22A15, CECR2, TLK1, ABLIM2, TNXB, SLC25A31, WDR90, ANKRD55, TRPM3, ANPEP, SH2D6, DTYMK, STOM, WTIP, NKAIN1, SORCS1, ELF2, PKP3, ME3, TRPV1, SLC6A12, CFAP77, PRDM8, TRHR, ESRRG, ZDHHC4, DENND2B, PRRX1, PLPPR5, ADGRE3, ARHGEF4, ARFGEF2, TRPM1, EFNA5, LGALS8, SLC25A42, SDC2, ADGRD1, LCLAT1, L3MBTL1, ADCY9, L1TD1, ATP6V1B1, VPS33B, CEP131, POMP, LRRC32, ADISSP, TAF1C, SMAP2, TTC7B, MCOLN2, RHBDF2, SDK1, ARHGEF38, RGCC, ATP8A2, C3, TBC1D12, CFAP46, MYRF, BTBD2, GLRA1, APOB, SNTB1, ANO3, PLCB1, DPP6, PGLYRP2, PCDHB2, ZNF518B, LCE1A, NMS, ETV5, MCF2L, RBM19, LYZL2, PTPRO, BRINP3, CUL2, ZFYVE28, PPP1R3C, BEGAIN, TARP, CAPN10, ENTPD8, NFATC1, DNAH5, MROH5, C17orf58, RPL26, MEIS2, FILIP1, BCKDHA, PRAG1, ROCK1, HEPACAM2, GPIHBP1, LAPTM5, NSG1, DISP3, MAD1L1, CHN1, KCNE1, BCAS1, ZNF112, ALG1L2, SLC37A3, NUMB, MAP3K7CL, KCNQ5, GFI1, ADAMTS3, CHCHD6, LRRC34, KRABD3, DMRT1, TAB2, MPV17L, ADGRB1, BORCS5, MDN1, TBC1D21, C10orf90, XPO7, IGSF9B, SLC38A1, DERL1, TUBGCP2, FBXO17, CROCC, RBPJL, USP22, AHNAK, CACNA1I, ADAM12, SFMBT1, MYOM2, PACSIN1, ZNF385D, DZANK1, BMPER, UTS2, NKD2, IFI16, MMP25, FSCN2, HS3ST5, KCNA6, NFIX, ATAD3B, SLC2A13, TMEM156, GLT1D1, RBM27, SLCO5A1, RD3, SIAH3, B4GALNT4, CDIN1, NEU4, FNDC1, EMP2, C3orf18, PIEZO2, RPS6KA2, MKRN2, PCBP3, CLDN10, MTMR7, LY96, ARHGAP33, NLE1, CHST15, NCKAP5, RUVBL1, GREM2, ADAP1, STARD13, PRR12, CCL4L1, SIM1, TRIB3, CYFIP1, SNRPN, SLC2A9, BRD7, RPTOR, LOXL2, SULT1C2, ATP5MC1, PGPEP1L, CNTN1, EGFR, TEX101, KANK1, TECTA, CAB39, SLC9D1, ADCK2, TRAP1, TXNDC11, CACNB2, MYO1D, CLCN3, TMEM245, PDLIM4, CLDN3, SIGLEC15, TMEM64, ANKS1B, CAPN8, PTGR3, KDM4C, OR10H1, PCDHB5, EPC1, CCSAP, LINGO2, ATP2C2, VSX1, CMIP, ANKFN1, MED16, PDE1C, PRKAR1B, ALDH4A1, MITF, CDK5RAP2, SNED1, NCAPD2, MYL3, ACOXL, MRPL45, SLC16A9, LRRK2, OR4K14, CAPN2, ABI3BP, HLA-DQA1, HLA-DQB2, ALPL, ZMAT4, PENK, CAPRIN2, SEMA6D, PAX7, RAPGEF3, COL21A1, LACRT, SYT1, TRABD2B, FANCG, WFIKKN2, GZMM, LDAH, AUTS2, PDZD2, TMEM63C, GRIN2A, SMTN, ABR, TBCD, DOCK1, CNTN4, EPHA10, TBC1D3H, MYO5B, TANC1, CFAP251, SIGLEC9, ZNF224, JPH3, SPAG11B, PAFAH2, SLC22A2, PLA2G2C, NR5A2, DOCK9, CRTC1, ADAMTS2, METTL27, SSUH2, G6PC2, CDK15, VSTM1, RGS14, REV3L, IQGAP2, PRSS21, DYNC2H1, GALNTL6, TRAPPC9, PADI4, CHLSN, DLL1, MICB, ZNF730, SFSWAP, DRD4, TMEM134, MAN2B1, CWF19L1, FAT1, ROBO3, TAFA5, PUS7, IRX4, TRIO, ACTL9, UBAP1L, OXR1, TBC1D16, CDK5RAP1, LCP2, TAF4, CAMKK1, ZNF845, MYEOV, EYA3, TDRD9, VWDE, PNOC, NPNT, PTCH1, RSPO3, GNG4, FOXO1, SEC14L4, LOX, PCNX2, OR2T5, GAD2, ITPRIPL2, AASDH, POU6F2, FRMD4A, SCGB2A2, TMTC4, KDM2A, FAM20C, MARCHF1, PRKCE, FERMT1, SEC61G, LIPA, PPIH, KCNQ1, KLHL22, PABPC3, SERPINB6, SAMD11, SPO11, RASGEF1C, BTN3A3, SH3PXD2A, SERTM1, TRIP11, BCL11B, SLC25A52, TTC24, PI16, NAV3, ST8SIA5, AKR7L, HRNR, TPRG1, TTC38, THSD7A, UIMC1, PPM1B, PDLIM1, PCDHA1, GNG7, OR11H12, GLYATL2, KIF26B, MYT1, CIROZ, CFAP161, ARFIP1, TARDBP, SLC25A12, FOXN4, STRA6, KANSL1, ADCY3, PTPN14, DOK7, PARP4, SOSTDC1, TMEM163, TGFBI, ORAI2, SMTNL2, HPGD, MDGA2, RUNX1, OR2T34, MEN1, NDUFA10, SBF2, VCAN, FHIP2A, NGF, NEURL3, FSTL3, YJU2, R3HCC1L, ZBTB17, ALK, TRAPPC12, PDGFRL, COL5A3, NAV2, PPP1R3A, PHACTR1, PRB1, AZGP1, ATCAY, ART3, SLC12A7, PRR23A, PRKG1, CHST6, ECPAS, PHACTR3, ACADM, ST6GALNAC1, CYP27A1, PRKCH, SHISA6, HEATR3, ARHGAP21, TCERG1L, MYO16, SLC7A8, CCDC88C, QRFPR, SNX24, DNHD1, SPMIP3, IQCK, NEFM, PTPN20, WDR27, STK32C, SCRT1, NRXN3, RGPD8, RSPO4, GPR65, SLC36A3, RPUSD1, KDM5B, CRISP2, PRDM15, ATF7IP, CCDC93, AKAP6, OR4C6, USP36, RSPO2, EYA4, TINAGL1, MYLK, TOX2, SLC44A2, RIMS1, PLEKHG3, CLMN, CBFA2T3, NINJ2, NTM, PLEKHB2, TESPA1, HECW2, MTRES1, CDH6, UBXN4, ADAMTS16, SLC29A4, CFAP43, PIWIL3, UBE2I, FGGY, TUBA3E, ACTC1, CR1L, SH3TC1, INSL6, ASB10, LOXL1, CNTNAP3, CACNA1E, VPS26C, CXCR2, FZD1, EPS8L1, CLYBL, PDGFB, ZSWIM4, SNX29, CACNA2D4, PEX2, ZNF536, SLC52A3, MCIDAS, MAML3, SNU13, KCNS3, MCUB, TACR1, RNF157, EGFLAM, MYO1E, RCSD1, CFAP58, SOX11, CDHR3, FOXR1, RBFOX3, PKD1L2, TREML4, CYLC2, TCP11L1, HLA-DPA1, MYADML2, DDX10, TRIM31, PRSS57, NOX4, PDE9A, SH2D4B, CLIC6, BFSP2, SYNPO2L, TAF1B, UBAP2L, PLAAT3, ASB13, CSTPP1, RNF169, TPO, BCHE, GNB5, ERICH1, INSC, CDH17, RYR1, ADAMTSL5, AGBL4, LRCOL1, CYTH3, ZFP36L1, CPEB3, MOV10L1, MTUS1, C12orf56, PSMA4, NUP35, SNAP47, ADM2, FAM53A, LMF1, S100A10, TTC39A, PCNX1, PPP4R2, PCDHGA1, FBRS, MDGA1, MYO5A, TEAD1, PIP, IFNGR2, GBP5, SPRED2, NIPA2, JAKMIP1, MEGF8, ZMIZ1, DEFA1B, ANKMY1, KCNC1, PWWP2B, CEP44, ATE1, RIMBP2, MOS, NEK5, POLD2, ARHGAP35, NME8, ANK2, HSPA4L, NANOG, CCDC197, CTDP1, LRMDA, COL11A2, COL25A1, SLC9A4, TC2N, PRKCZ, RAET1L, ZPLD1, HLA-DQB1, AARS1, IGSF21, AAR2, DTX1, IRF1, ADGRF1, ANO4, ZBTB16, PCSK2, EMILIN1, TRIM26, RASL11B, PLD6, COQ3, CYFIP2, POU1F1, PPIL4, PRUNE2, SLC26A5, PLA2G4A, BLK, DNAH7, CAMP, EZR, DPPA5, ACACA, PSMG1, COPS4, GPCPD1, HSD17B1, SMAD1, SEMA3C, MBP, HS3ST6, ZNG1A, PXDNL, MAP10, ZC2HC1A, ADAMTS17, CELF4, SLCO1A2, ZCCHC24, TEC, TRIM15, PM20D1, MACROD2, PLCE1, OR7D4, D2HGDH, OR4S2, ATRNL1, IFT38, STX2, SMURF1, ESYT3, BCAT1, COL9A1, TBX5, ZAN, SMIM17, HBG2, WNT10A, PHETA1, ACE, PRR23B, GAS7, MTSS1, SLC9A3, NPFFR1, OSBP2, PNPLA8, CREM, GSTM5, SLC37A2, PLAT, SLC11A1, ANKRD12, MIPEP, HTATIP2, TMEM45B, USP31, IQCE, TACSTD2, PWP1, RAB6B, ZNF26, SDR42E1, CBX1, TMTC1, MYT1L, GDE1, TRIM36, HTR2A, VIPR2, NBPF6, FPR3, PRKAG2, LCP1, GFOD1, PLEK, MRPL3, PODXL2, HDC, TTLL11, IRF2BPL, SCGB3A1, ZNF697, IHO1, PCSK6, SNPH, GPM6A, OSBPL1A, PIWIL1, SPATA13, ITCH, KCP, CAPZB, KAZN, PTPN1, TMEM168, AP2A2, SLC39A10, EXOC1, LHX6, HERC2, NMI, MCM9, HYDIN, KCNT2, OBI1, RARRES1, CASP7, SLC43A2, KBTBD11, CACNA1D, MAP2, TNKS2, SH2B2, ZNF506, TRPC3, KCNB2, CRELD2, GET1, HAPLN1, DOCK7, TPST1, ADAM23, KCNF1, HOPX, RAP1GAP2, FOXN2, PSD3, AQP12B, BMF, B3GNT3, HAPLN4, AGBL1, PDXDC1, EBF4, RHOU, PIGZ, PAPPA2, SHTN1, LCE3C, MS4A3, NPAS3, SERINC5, EPSTI1, GRIP2, SIGLEC1, SH3BP2, PLA2G6, CDH18, PLCXD3, ATAD5, OLFM3, EXD3, UBR4, DPY19L2, ARHGAP26, OR11G2, ACAP3, LRBA, COX7A2, SATB1, NXPH2, ZFP57, RPH3AL, COA6, COLEC10, DST, ARHGAP22, DCUN1D4, CHL1, SNRNP27, RASA4B, SP4, ERBB4, PDE6B, UBE3B, CFHR5, SPOCK1, TENT5C, ATG5, GDF7, PKD1L3, PRKN, PLAUR, NFIC, SHISAL1, CFAP92, RERE, INPP5B, RANBP6, CYREN, SOCS3, RAD51B, CD82, AMPD3, NDRG4, PLS1, HUNK, SLC29A3, CYTH4, DNAJB13, RAB19, IGF2R, PRMT2, CACNA2D3, ZNF83, C6orf118, PLB1, ZC3HAV1L, TCF4, GREM1, DMAC2L, CSNK1A1L, DNM3, STAM, LMTK3, ESR1, KHDC1, ZNF385B, CES1, MAST3, TNFAIP8, CMC1, METAP2, GRK4, ALS2CL, LGR6, FCGR2A, SPRED3, KYNU, SMIM32, LRRC37A3, AFAP1L1, SLC15A4, ADGRA1, EXOC4, LAMA2, CTRC, CALD1, DHRS7C, AKAP13, MACF1, MYOZ3, ADAMTS20, AGAP1, LAIR2, SLC27A6, TYW1B, PCNX4
